Paper: PMC11368688 (part 27 of 34)
Source: Rummagene, which extracts columns of genes from supplementary tables. Genes are given as human symbols even where the study used another organism, and not in the table's order.

Column: mmc3.xlsx-RPE_cellular_component-Unnamed_2427
Genes (7): ANXA1 ATP6AP1 EXOSC8 MAP4 RPLP2 STIP1 TFAM

Column: mmc3.xlsx-RPE_cellular_component-Unnamed_2428
Genes (7): CUX1 EDC4 EXOSC10 HBA1 HSD17B4 PKP4 RBM15

Column: mmc3.xlsx-RPE_cellular_component-Unnamed_2429
Genes (7): AP2A1 DNASE1L1 MSN NDUFV1 PDK2 RHBDD1 XRN2

Column: mmc3.xlsx-RPE_cellular_component-Unnamed_2430
Genes (7): AFDN ALYREF ATP2B2 FLNA GLYR1 NAE1 NMNAT1

Column: mmc3.xlsx-RPE_cellular_component-Unnamed_2431
Genes (7): ACTR1A CLSTN1 ITM2C KIRREL1 LRPAP1 RAB5B XRCC5

Column: mmc3.xlsx-RPE_cellular_component-Unnamed_2432
Genes (7): COX7A2 DDX41 FTL GPS1 MYLK MYOF PDIA5

Column: mmc3.xlsx-RPE_cellular_component-Unnamed_2433
Genes (7): BDH1 COL11A1 GATAD2A MACROH2A1 SF1 SMC1A XRCC6

Column: mmc3.xlsx-RPE_cellular_component-Unnamed_2434
Genes (7): DYNLL1 MTX3 MYH10 NUP214 PLEC SLC30A7 TCOF1

Column: mmc3.xlsx-RPE_cellular_component-Unnamed_2435
Genes (7): ABCD3 ATP6V1H COL4A2 PDK1 PLRG1 RRBP1 SMARCE1

Column: mmc3.xlsx-RPE_cellular_component-Unnamed_2436
Genes (7): ACOT7 DPP3 GTF3C2 NSDHL PRPF31 SRP19 STT3A

Column: mmc3.xlsx-RPE_cellular_component-Unnamed_2437
Genes (7): LONP1 MYO1C PALLD SERPINA3 SLC3A2 TMED5 ZYX

Column: mmc3.xlsx-RPE_cellular_component-Unnamed_2438
Genes (7): BSCL2 GBP1 MYO1D NME1-NME2 P2RX4 SNX25 SUGT1

Column: mmc3.xlsx-RPE_cellular_component-Unnamed_2439
Genes (7): AHNAK AHNAK2 EIF3B ERBIN GOT1 PPP2R1A PTGFRN

Column: mmc3.xlsx-RPE_cellular_component-Unnamed_2440
Genes (7): CDKN2AIP CKAP4 COL12A1 LMBRD1 NRF1 TFRC UBE2Z

Column: mmc3.xlsx-RPE_cellular_component-Unnamed_2441
Genes (7): CTBS LASP1 MAOB MAP4 MATR3 PICALM RAI14

Column: mmc3.xlsx-RPE_cellular_component-Unnamed_2442
Genes (7): AASS CUX1 FUBP1 GBA2 HNRNPM SPCS3 TOP1

Column: mmc3.xlsx-RPE_cellular_component-Unnamed_2443
Genes (7): ACADM MSN MTOR PLXNA1 RPL30 TPM2 WDR33

Column: mmc3.xlsx-RPE_cellular_component-Unnamed_2444
Genes (7): AP1G1 APRT ATP2B2 MACF1 MAT2B PSMA7 UBE2V2

Column: mmc3.xlsx-RPE_cellular_component-Unnamed_2445
Genes (7): ATP6AP2 DGLUCY FBN1 G6PD MAGT1 PGAM1 RAB5B

Column: mmc3.xlsx-RPE_cellular_component-Unnamed_2446
Genes (7): CNDP2 HYDIN MT-ND1 MYLK NUP160 PGM1 UBR5

Column: mmc3.xlsx-RPE_cellular_component-Unnamed_2447
Genes (7): CYRIB FOLR1 GATAD2A GNAS LIG3 SMC3 SRSF7

Column: mmc3.xlsx-RPE_cellular_component-Unnamed_2448
Genes (7): GAP43 HDAC2 IPO9 MYH10 PTPMT1 SMARCA1 UQCRQ

Column: mmc3.xlsx-RPE_cellular_component-Unnamed_2449
Genes (6): COL4A2 DCTN1 ERGIC1 PLPP3 PPP1CA UQCRB

Column: mmc3.xlsx-RPE_cellular_component-Unnamed_2450
Genes (7): API5 ATAD3A CALD1 DHCR24 DPP3 SLC35B2 SRRM1

Column: mmc3.xlsx-RPE_cellular_component-Unnamed_2451
Genes (7): CAPN1 CDC5L COXFA4L2 EIF4A2 KIF21A LONP1 PCNA

Column: mmc3.xlsx-RPE_cellular_component-Unnamed_2452
Genes (7): BSCL2 CFL1 CNP COA7 ECHDC3 KDM3B MT-ND4

Column: mmc3.xlsx-RPE_cellular_component-Unnamed_2453
Genes (7): ACOT9 CKAP5 EIF3B HSP90AB1 ILF2 JUP SMCHD1

Column: mmc3.xlsx-RPE_cellular_component-Unnamed_2454
Genes (7): AGRN CRYAB CTR9 CUL1 DPP7 PC UBE2Z

Column: mmc3.xlsx-RPE_cellular_component-Unnamed_2455
Genes (7): CTNNBL1 DPM1 LMNB2 MATR3 NIT2 PRNP RNH1

Column: mmc3.xlsx-RPE_cellular_component-Unnamed_2456
Genes (7): AGPAT2 ASPH FHL1 PPM1A PUF60 QKI TOP1

Column: mmc3.xlsx-RPE_cellular_component-Unnamed_2457
Genes (7): KRT19 MTOR NDUFV2 PAK1IP1 PMPCA SERPINH1 SYNPO

Column: mmc3.xlsx-RPE_cellular_component-Unnamed_2458
Genes (7): ACTN1 BGN EPS15 IPO7 MACF1 NOS1AP PAFAH1B2

Column: mmc3.xlsx-RPE_cellular_component-Unnamed_2459
Genes (7): CD47 COL5A1 DSP MAGT1 SETD3 TOR1AIP1 ZNF207

Column: mmc3.xlsx-RPE_cellular_component-Unnamed_2460
Genes (7): AP2A2 CELF1 HSPA2 MT-ND1 PDHA1 SARDH SLC26A11

Column: mmc3.xlsx-RPE_cellular_component-Unnamed_2461
Genes (7): ADSS2 CMPK1 NDUFB6 NXF1 PRKCD SMC3 SRPRA

Column: mmc3.xlsx-RPE_cellular_component-Unnamed_2462
Genes (7): ARFGEF2 CYB5R2 GALNT2 IPO9 KRT80 MAB21L1 PAWR

Column: mmc3.xlsx-RPE_cellular_component-Unnamed_2463
Genes (7): DCTN1 KRT6A NOG PARP1 PGAM5 PPP3CB SURF4

Column: mmc3.xlsx-RPE_cellular_component-Unnamed_2464
Genes (7): CALD1 CEND1 GTF3C5 IARS2 RHOBTB3 TTC7A ZC3H11A

Column: mmc3.xlsx-RPE_cellular_component-Unnamed_2465
Genes (7): CDK5RAP3 FOXK1 GHITM KIF21A MTAP TGFB1I1 TGFB2

Column: mmc3.xlsx-RPE_cellular_component-Unnamed_2466
Genes (7): BCKDK GDI2 GTF3C4 MT-ND4 NENF RBM10 ZCCHC8

Column: mmc3.xlsx-RPE_cellular_component-Unnamed_2467
Genes (7): DAAM1 EXOSC2 FASTKD5 FKBP9 ILF2 KRT7 SLC30A1

Column: mmc3.xlsx-RPE_cellular_component-Unnamed_2468
Genes (7): ACAT2 ALDOA CHERP CTR9 H1-10 MOSPD2 POLR1C

Column: mmc3.xlsx-RPE_cellular_component-Unnamed_2469
Genes (7): ASS1 CTNNBL1 H1-5 KTN1 ME3 NAP1L4 NUCKS1

Column: mmc3.xlsx-RPE_cellular_component-Unnamed_2470
Genes (7): BNC2 CYB5R1 FNDC3A MVP NDUFA12 QKI SH3GLB2

Column: mmc3.xlsx-RPE_cellular_component-Unnamed_2471
Genes (7): CAND1 KRT19 LMOD1 NDUFB1 QPRT SERPINB9 TCEAL3

Column: mmc3.xlsx-RPE_cellular_component-Unnamed_2472
Genes (7): CHCHD2 CSRP1 DAG1 NOS1AP OPCML PSIP1 SET

Column: mmc3.xlsx-RPE_cellular_component-Unnamed_2473
Genes (7): CD47 HTATSF1 PCMT1 SBF1 SPTAN1 SULT1A1 TMED9

Column: mmc3.xlsx-RPE_cellular_component-Unnamed_2474
Genes (7): ARMCX1 BCAT1 CDC73 ERO1A IDH3B RAB11FIP1 SLC26A11

Column: mmc3.xlsx-RPE_cellular_component-Unnamed_2475
Genes (7): ADSS2 CAMK2B CELF2 CNPY3 DUT RFLNB TPR

Column: mmc3.xlsx-RPE_cellular_component-Unnamed_2476
Genes (7): CAST EPHB3 GALNT2 NIBAN1 PFKP SUDS3 YWHAB

Column: mmc3.xlsx-RPE_cellular_component-Unnamed_2477
Genes (7): ALDH1A3 ANXA7 GLDC GUK1 HECW1 NUP153 UTRN

Column: mmc3.xlsx-RPE_cellular_component-Unnamed_2478
Genes (7): DHX9 IL33 NDUFS5 OTUB1 PARP1 PTP4A3 YWHAZ

Column: mmc3.xlsx-RPE_cellular_component-Unnamed_2479
Genes (7): ADNP ATP1A3 CSTF2 IARS2 MYBBP1A SYNGR1 VTA1

Column: mmc3.xlsx-RPE_cellular_component-Unnamed_2480
Genes (7): ADSS1 ATP8A1 CACYBP LDHB SF3A3 TGFB2 USO1

Column: mmc3.xlsx-RPE_cellular_component-Unnamed_2481
Genes (7): AP1S2 ATP1B1 CYP2U1 DDX39B NENF NUP58 TSPAN6

Column: mmc3.xlsx-RPE_cellular_component-Unnamed_2482
Genes (7): ACBD5 AK1 CPPED1 CTSV DDR2 PLPBP SLC30A1

Column: mmc3.xlsx-RPE_cellular_component-Unnamed_2483
Genes (7): ACAT2 ADPRS CCN2 MTA1 MYH11 RBM47 RRP12

Column: mmc3.xlsx-RPE_cellular_component-Unnamed_2484
Genes (7): MOCS1 NDUFS2 NUCKS1 PGM5 SHMT2 SLC25A10 YWHAQ

Column: mmc3.xlsx-RPE_cellular_component-Unnamed_2485
Genes (7): BSG CYB5R1 HLA-A PPA1 RFC1 RPL18 UFC1

Column: mmc3.xlsx-RPE_cellular_component-Unnamed_2486
Genes (7): ALG12 LMOD1 MACROH2A2 NUP37 PFDN2 PGM2 RPS8

Column: mmc3.xlsx-RPE_cellular_component-Unnamed_2487
Genes (7): CMTM4 CSRP1 DNM1L F11R PARP4 STXBP1 TMEM106B

Column: mmc3.xlsx-RPE_cellular_component-Unnamed_2488
Genes (7): IGSF8 ILK KRT8 NEXN NIBAN2 PCMT1 TP53BP1

Column: mmc3.xlsx-RPE_cellular_component-Unnamed_2489
Genes (7): ALDH6A1 CDC73 DDX17 PARVA PGK1 SOD3 TAGLN2

Column: mmc3.xlsx-RPE_cellular_component-Unnamed_2490
Genes (7): GLO1 HDGF HSP90AA1 IGF2BP2 PPP4R3A SMU1 TPR

Column: mmc3.xlsx-RPE_cellular_component-Unnamed_2491
Genes (7): FSCN1 HNRNPC NIBAN1 PAFAH1B1 PTPRK SF3B1 YARS1

Column: mmc3.xlsx-RPE_cellular_component-Unnamed_2492
Genes (7): CD9 HDAC1 MPST NES NUMB TTC7B UTRN

Column: mmc3.xlsx-RPE_cellular_component-Unnamed_2493
Genes (7): AGAP3 CBX3 DHX9 NAXE PSME1 SCAI SRP54

Column: mmc3.xlsx-RPE_cellular_component-Unnamed_2494
Genes (7): DEK DHX15 FECH ISCA2 PBXIP1 SRC VTA1

Column: mmc3.xlsx-RPE_cellular_component-Unnamed_2495
Genes (7): CACYBP CRB2 ERMN HIP1 PMVK RNMT SRSF5

Column: mmc3.xlsx-RPE_cellular_component-Unnamed_2496
Genes (7): ADAR FIP1L1 KRT18 PEF1 PLAA RBM15B TIPRL

Column: mmc3.xlsx-RPE_cellular_component-Unnamed_2497
Genes (7): ARPP19 DDR2 ECHS1 HAGH NCBP3 RBBP9 SRSF3

Column: mmc3.xlsx-RPE_cellular_component-Unnamed_2498
Genes (7): AKAP8L CCN2 CLPTM1 COX4I1 FAM169A GLRX3 REEP3

Column: mmc3.xlsx-RPE_cellular_component-Unnamed_2499
Genes (6): CD151 GATAD2B NDUFA8 NDUFS2 NME1 NUP88

Column: mmc3.xlsx-RPE_cellular_component-Unnamed_2500
Genes (7): ANKFY1 PFDN2 PTK2B S100A13 SRSF4 TSN ZFYVE16

Column: mmc3.xlsx-RPE_cellular_component-Unnamed_2501
Genes (7): EPB41L1 EXOSC8 F11R GTF2I RCC1 S100A6 TM9SF4

Column: mmc3.xlsx-RPE_cellular_component-Unnamed_2502
Genes (7): HDHD5 IGSF8 PKP4 PRPF8 RAB14 S100A7 TMEM123

Column: mmc3.xlsx-RPE_cellular_component-Unnamed_2503
Genes (7): HNRNPUL1 KHSRP NXN S100A9 SMPDL3B TAGLN2 VEZF1

Column: mmc3.xlsx-RPE_cellular_component-Unnamed_2504
Genes (7): ANP32E CISD1 DDT FLG HDGF RHBDD1 SARNP

Column: mmc3.xlsx-RPE_cellular_component-Unnamed_2505
Genes (7): AFDN CAMK2A DES PTPRK S100A10 SEC22B SEC62

Column: mmc3.xlsx-RPE_cellular_component-Unnamed_2506
Genes (7): ATP6V1G1 CST3 ISYNA1 LHPP NES RPL26 XRCC5

Column: mmc3.xlsx-RPE_cellular_component-Unnamed_2507
Genes (7): GPS1 NAXE PRPS2 ROMO1 RTN4 SLC16A3 SNX27

Column: mmc3.xlsx-RPE_cellular_component-Unnamed_2508
Genes (7): BDH1 BUB3 CDK11B GDPD5 GSTP1 NFS1 PBXIP1

Column: mmc3.xlsx-RPE_cellular_component-Unnamed_2509
Genes (6): DDX42 HTRA1 OGDHL PMVK PSMF1 RFC4

Column: mmc3.xlsx-RPE_cellular_component-Unnamed_2510
Genes (7): ADAR DYNLL1 LCMT1 PRPF4 RPL27 SEC63 SNTB2

Column: mmc3.xlsx-RPE_cellular_component-Unnamed_2511
Genes (7): ALKBH5 CLIC4 ECHS1 HNRNPA3 MTDH PRKCSH RTN4IP1

Column: mmc3.xlsx-RPE_cellular_component-Unnamed_2512
Genes (7): CDC42EP4 GLRX3 HMGCL LSM4 PDK1 RABGGTA TARS2

Column: mmc3.xlsx-RPE_cellular_component-Unnamed_2513
Genes (7): GATAD2B HNRNPR PAICS RPRD2 SGCD STT3A SUPT5H

Column: mmc3.xlsx-RPE_cellular_component-Unnamed_2514
Genes (7): EMG1 EPHB2 IFITM3 NUDT4 S100A13 SERPINA3 TIAL1

Column: mmc3.xlsx-RPE_cellular_component-Unnamed_2515
Genes (7): NME1-NME2 PREP RING1 S100A6 SEH1L SLC35E1 UBA1

Column: mmc3.xlsx-RPE_cellular_component-Unnamed_2516
Genes (7): DDX3X EPB41L2 HSPG2 NUP62 PTGFRN S100A7 SV2A

Column: mmc3.xlsx-RPE_cellular_component-Unnamed_2517
Genes (7): NRF1 S100A9 SIRPA SUGP2 TAP2 UFL1 UGP2

Column: mmc3.xlsx-RPE_cellular_component-Unnamed_2518
Genes (7): FKBP1A FLG NCBP1 PEX11B PICALM SARS2 TUBB

Column: mmc3.xlsx-RPE_cellular_component-Unnamed_2519
Genes (7): AASS ARGLU1 ATAD1 MRTO4 PHGDH S100A10 SNRNP70

Column: mmc3.xlsx-RPE_cellular_component-Unnamed_2520
Genes (7): BCAS2 CAV1 COLEC12 FBP2 H6PD LHPP PLXNA1

Column: mmc3.xlsx-RPE_cellular_component-Unnamed_2521
Genes (7): AP1G1 DKC1 DNAJC3 PADI2 SNX27 SRR UBAC2

Column: mmc3.xlsx-RPE_cellular_component-Unnamed_2522
Genes (7): BUB3 CAMK2D G6PD RER1 SDHB SUN1 WNT2B

Column: mmc3.xlsx-RPE_cellular_component-Unnamed_2523
Genes (7): ACSL4 CROCC EFR3B HTRA1 HYDIN ME1 SLC37A4

Column: mmc3.xlsx-RPE_cellular_component-Unnamed_2524
Genes (7): CLIC1 FOLR1 GSTO1 RPL7 SEC63 STIM1 TRIOBP

Column: mmc3.xlsx-RPE_cellular_component-Unnamed_2525
Genes (7): ATP5PB DDAH2 ERGIC1 ERMP1 MARCKS RTN4IP1 TFIP11

Column: mmc3.xlsx-RPE_cellular_component-Unnamed_2526
Genes (7): AKAP12 COL4A1 MTHFD1L RAP1GDS1 SLC35B2 SLK TARS2

Column: mmc3.xlsx-RPE_cellular_component-Unnamed_2527
Genes (7): ATP6AP1 COXFA4L2 GANAB IFI30 POGLUT2 POLR2E RPRD2

Column: mmc3.xlsx-RPE_cellular_component-Unnamed_2528
Genes (7): CNP HLA-C P4HA2 PPL RAB18 RBM15 TIAL1

Column: mmc3.xlsx-RPE_cellular_component-Unnamed_2529
Genes (7): CYP1B1 DNASE1L1 HNRNPK KIF2A MAOA PREP TAGLN3

Column: mmc3.xlsx-RPE_cellular_component-Unnamed_2530
Genes (7): CLYBL FLNA GYG1 JUP KDSR P3H3 SV2A

Column: mmc3.xlsx-RPE_cellular_component-Unnamed_2531
Genes (7): ACTR1A ELAVL1 OSTF1 PC PPP1R9B TM9SF2 UFL1

Column: mmc3.xlsx-RPE_cellular_component-Unnamed_2532
Genes (7): ASH2L COX7A2 DHX16 GNAZ NIT2 PEX11B TAPT1

Column: mmc3.xlsx-RPE_cellular_component-Unnamed_2533
Genes (7): AIFM2 COL11A1 FHL1 PHGDH PPP1R10 PTPN11 SAR1B

Column: mmc3.xlsx-RPE_cellular_component-Unnamed_2534
Genes (7): BCAS2 EHD1 MDK PSAT1 PTN SLC30A7 SYNPO

Column: mmc3.xlsx-RPE_cellular_component-Unnamed_2535
Genes (7): ACTN1 CLTC CNN3 DKC1 GNL1 MARK2 TUBB4B

Column: mmc3.xlsx-RPE_cellular_component-Unnamed_2536
Genes (6): ABCD3 ANXA1 BLVRA HNRNPA1 WNT2B ZNF207

Column: mmc3.xlsx-RPE_cellular_component-Unnamed_2537
Genes (7): EXOSC10 HSPA2 ME1 NSDHL PALM PTGR1 ZMYM2

Column: mmc3.xlsx-RPE_cellular_component-Unnamed_2538
Genes (7): GSTO1 NUCB1 PRKCD SH3GLB1 SUMF2 TMED5 XRN2

Column: mmc3.xlsx-RPE_cellular_component-Unnamed_2539
Genes (7): ATP5PB GBP1 KRT80 LTBP1 NCAM1 NMNAT1 PRDX6

Column: mmc3.xlsx-RPE_cellular_component-Unnamed_2540
Genes (7): CLSTN1 GOT1 GULP1 HYOU1 PPP3CB SLK SPINT1

Column: mmc3.xlsx-RPE_cellular_component-Unnamed_2541
Genes (7): ATP6AP1 FTL LMBRD1 MYO7A NCCRP1 POLR2A TGFB1I1

Column: mmc3.xlsx-RPE_cellular_component-Unnamed_2542
Genes (7): CTBS IQSEC1 NUP43 PRPF40A RBM15 SF1 SIN3A

Column: mmc3.xlsx-RPE_cellular_component-Unnamed_2543
Genes (7): BAG2 BCKDK DNASE1L1 RCC1L SMPD4 SNRPD2 TCOF1

Column: mmc3.xlsx-RPE_cellular_component-Unnamed_2544
Genes (7): DAAM1 FLNA FUBP1 PYCR2 RRBP1 SRRT SSB

Column: mmc3.xlsx-RPE_cellular_component-Unnamed_2545
Genes (7): ACADM ACOT7 ACTR1A ALDOA FDFT1 FHL2 KRT77

Column: mmc3.xlsx-RPE_cellular_component-Unnamed_2546
Genes (7): COX7A2 KTN1 PPM1G PRODH PSMA7 RPL31 SLC3A2

Column: mmc3.xlsx-RPE_cellular_component-Unnamed_2547
Genes (7): COL11A1 MVP PGAM1 PLD1 PTGES3 RBM4 RSU1

Column: mmc3.xlsx-RPE_cellular_component-Unnamed_2548
Genes (7): ALG9 CHCHD2 FERMT2 PCYOX1 PGM1 SLC30A7 SUGT1

Column: mmc3.xlsx-RPE_cellular_component-Unnamed_2549
Genes (7): AHNAK CNN3 CREB1 ERO1A GNAS LPP SERINC1

Column: mmc3.xlsx-RPE_cellular_component-Unnamed_2550
Genes (7): ABCD3 CAMK2B CKAP4 GNAI1 PCSK6 SMARCA1 TARS1

Column: mmc3.xlsx-RPE_cellular_component-Unnamed_2551
Genes (7): AP2B1 CAST EPB41L3 FLRT3 LAMB2 NSDHL PLPP3

Column: mmc3.xlsx-RPE_cellular_component-Unnamed_2552
Genes (7): DHCR24 MAOB NR2C2 SLC25A12 TMED5 YIF1B YWHAZ

Column: mmc3.xlsx-RPE_cellular_component-Unnamed_2553
Genes (7): ADNP CDC5L GBA2 GBP1 HNRNPDL LANCL1 SERPINB4

Column: mmc3.xlsx-RPE_cellular_component-Unnamed_2554
Genes (7): APRT COA7 DDX39B GOT1 ITPRID2 MCCC2 RBM26

Column: mmc3.xlsx-RPE_cellular_component-Unnamed_2555
Genes (7): ACBD5 ATP6AP2 DPYSL3 HSP90AB1 LMBRD1 SCRN1 SEMA3B

Column: mmc3.xlsx-RPE_cellular_component-Unnamed_2556
Genes (7): AP1M1 CTBS DPP7 EPPK1 MYH11 NUP160 PPA2

Column: mmc3.xlsx-RPE_cellular_component-Unnamed_2557
Genes (7): BAG2 CPSF1 DPM1 IDH1 LIG3 PGM5 PRELP

Column: mmc3.xlsx-RPE_cellular_component-Unnamed_2558
Genes (6): AGPAT2 FUBP1 HLA-A PSPC1 UQCRQ WASHC4

Column: mmc3.xlsx-RPE_cellular_component-Unnamed_2559
Genes (5): ABCA2 ACADM CERS1 PMPCA RPS8

Column: mmc3.xlsx-RPE_cellular_component-Unnamed_2560
Genes (6): ATAD3A CTNNB1 EPS15 PSMA7 TKT TMEM106B

Column: mmc3.xlsx-RPE_cellular_component-Unnamed_2561
Genes (6): COL5A1 EFTUD2 H1-0 ILK PCNA PGAM1

Column: mmc3.xlsx-RPE_cellular_component-Unnamed_2562
Genes (6): ARID1B DDX17 ECHDC3 PGM1 SARDH STRAP

Column: mmc3.xlsx-RPE_cellular_component-Unnamed_2563
Genes (6): ACOT9 CMPK1 GNAS NDUFS1 PTMA SMU1

Column: mmc3.xlsx-RPE_cellular_component-Unnamed_2564
Genes (6): AGRN ARFGEF2 DCAF1 FBLN5 PAFAH1B1 SMARCA1

Column: mmc3.xlsx-RPE_cellular_component-Unnamed_2565
Genes (6): CASP14 MPST PLPP3 PRNP SURF4 TPM4

Column: mmc3.xlsx-RPE_cellular_component-Unnamed_2566
Genes (6): AGAP3 ASPH DHCR24 EPB41 GDI1 GTF3C5

Column: mmc3.xlsx-RPE_cellular_component-Unnamed_2567
Genes (6): CDC5L CPSF7 DEK GHITM PAK1IP1 PPT1

Column: mmc3.xlsx-RPE_cellular_component-Unnamed_2568
Genes (6): COA7 ERMN GTF3C4 IPO7 MAN2B1 SLC35F6

Column: mmc3.xlsx-RPE_cellular_component-Unnamed_2569
Genes (6): DSP EXOSC2 HSP90AB1 PFKM PLAA TSPAN14

Column: mmc3.xlsx-RPE_cellular_component-Unnamed_2570
Genes (6): ALDH3A2 DPP7 HAGH IK PDHA1 POLR1C

Column: mmc3.xlsx-RPE_cellular_component-Unnamed_2571
Genes (6): AKAP8L ASS1 C4A DPM1 NDUFB6 RPL21

Column: mmc3.xlsx-RPE_cellular_component-Unnamed_2572
Genes (6): AGPAT2 ANXA2 MAB21L1 PTK2B SH3GLB2 TOP2B

Column: mmc3.xlsx-RPE_cellular_component-Unnamed_2573
Genes (6): COG6 GPX4 KRT6A NFIX PMPCA TCEAL3

Column: mmc3.xlsx-RPE_cellular_component-Unnamed_2574
Genes (6): EPS15 LSS MAGI2 POLDIP3 RHOBTB3 SET

Column: mmc3.xlsx-RPE_cellular_component-Unnamed_2575
Genes (6): COL5A1 ETFB GSPT1 MBP MTAP SPTAN1

Column: mmc3.xlsx-RPE_cellular_component-Unnamed_2576
Genes (6): ARMCX1 EXOSC6 GDI2 NDUFV3 SARDH TM9SF4

Column: mmc3.xlsx-RPE_cellular_component-Unnamed_2577
Genes (6): ANXA11 CMPK1 CNPY3 FASTKD5 TAP1 TMEM123

Column: mmc3.xlsx-RPE_cellular_component-Unnamed_2578
Genes (6): ARFGEF2 CRKL EMILIN1 GFUS KHSRP YWHAB

Column: mmc3.xlsx-RPE_cellular_component-Unnamed_2579
Genes (6): ANXA6 ANXA7 CAMK2A PTPRA SGCE SURF4

Column: mmc3.xlsx-RPE_cellular_component-Unnamed_2580
Genes (6): AK5 CST3 GTF3C5 HLA-B MOSPD2 NDUFS5

Column: mmc3.xlsx-RPE_cellular_component-Unnamed_2581
Genes (6): BEST1 CSTF2 GHITM NAP1L4 PPME1 THRAP3

Column: mmc3.xlsx-RPE_cellular_component-Unnamed_2582
Genes (6): BNC2 GSTP1 GTF3C4 HMGA1 HNRNPA2B1 SF3A3

Column: mmc3.xlsx-RPE_cellular_component-Unnamed_2583
Genes (5): ASRGL1 EXOSC2 FN1 SERPINB9 TSPAN6

Column: mmc3.xlsx-RPE_cellular_component-Unnamed_2584
Genes (6): AK1 EWSR1 LCMT1 PIP4K2C POLR1C PSIP1

Column: mmc3.xlsx-RPE_cellular_component-Unnamed_2585
Genes (6): ADPRS ALKBH5 ASS1 GPAA1 HNRNPF SBF1

Column: mmc3.xlsx-RPE_cellular_component-Unnamed_2586
Genes (6): IDH3B MOCS1 PRPS1 RBM12B UBE2L3 WARS1

Column: mmc3.xlsx-RPE_cellular_component-Unnamed_2587
Genes (6): DUT NAPRT PPA1 RABGGTA SH3GLB2 SYT17

Column: mmc3.xlsx-RPE_cellular_component-Unnamed_2588
Genes (6): AGK IFITM3 MACROH2A2 PFKP PPCS RANBP1

Column: mmc3.xlsx-RPE_cellular_component-Unnamed_2589
Genes (6): ACSF2 COL18A1 PTPRD SEH1L STXBP1 TCEAL3

Column: mmc3.xlsx-RPE_cellular_component-Unnamed_2590
Genes (6): DDX3X DHCR7 GLDC MAVS NIBAN2 SET

Column: mmc3.xlsx-RPE_cellular_component-Unnamed_2591
Genes (6): HK1 IL33 PGK1 SIRPA SPTAN1 TBCD

Column: mmc3.xlsx-RPE_cellular_component-Unnamed_2592
Genes (6): ACTA2 ARMCX1 FKBP1A GLO1 MYBBP1A SORBS2

Column: mmc3.xlsx-RPE_cellular_component-Unnamed_2593
Genes (6): ATP8A1 CNPY3 KDM1A PLEKHA7 RPL6 YARS1

Column: mmc3.xlsx-RPE_cellular_component-Unnamed_2594
Genes (6): ARGLU1 HDAC1 NUP58 TMED4 TNFRSF14 YWHAB

Column: mmc3.xlsx-RPE_cellular_component-Unnamed_2595
Genes (6): ANXA7 COLEC12 CPPED1 ILF3 SCAI SLC17A5

Column: mmc3.xlsx-RPE_cellular_component-Unnamed_2596
Genes (6): NCAM2 NDRG1 NDUFS5 PDLIM7 RBM47 SRC

Column: mmc3.xlsx-RPE_cellular_component-Unnamed_2597
Genes (6): CRB2 CSTF2 HHATL PLS3 UBAC2 YWHAQ

Column: mmc3.xlsx-RPE_cellular_component-Unnamed_2598
Genes (6): ADD3 PEF1 PPP1R9A RFC1 SF3A3 SNU13

Column: mmc3.xlsx-RPE_cellular_component-Unnamed_2599
Genes (6): AK1 GPI GTF3C1 PGM2 SRSF3 SUN1

Column: mmc3.xlsx-RPE_cellular_component-Unnamed_2600
Genes (6): ADPRS DHX30 FDPS NCOR2 PARP4 REEP3

Column: mmc3.xlsx-RPE_cellular_component-Unnamed_2601
Genes (6): EFR3B HNRNPH1 MOCS1 NDUFA8 TMED7 TP53BP1

Column: mmc3.xlsx-RPE_cellular_component-Unnamed_2602
Genes (6): EPN1 HVCN1 PPA1 SOD3 SRSF4 TRIOBP

Column: mmc3.xlsx-RPE_cellular_component-Unnamed_2603
Genes (6): GOLGA4 GPX1 IGF2BP2 MACROH2A2 RCC1 TFIP11

Column: mmc3.xlsx-RPE_cellular_component-Unnamed_2604
Genes (6): AKAP12 CACNA2D1 FSCN1 PNPLA6 RAB14 STXBP1

Column: mmc3.xlsx-RPE_cellular_component-Unnamed_2605
Genes (6): CD9 IFI30 NIBAN2 PTBP1 SMPDL3B WDR26

Column: mmc3.xlsx-RPE_cellular_component-Unnamed_2606
Genes (6): CISD1 IGF2R IMPA1 P4HA2 PGK1 PSME1

Column: mmc3.xlsx-RPE_cellular_component-Unnamed_2607
Genes (6): DCTN2 DES FECH GLO1 KIF2A SCRIB

Column: mmc3.xlsx-RPE_cellular_component-Unnamed_2608
Genes (6): ATP6V1G1 CHD4 KDSR MAP2K4 RNMT YARS1

Column: mmc3.xlsx-RPE_cellular_component-Unnamed_2609
Genes (6): CAVIN1 ELAVL1 HDAC1 KRT18 ROMO1 STMN1

Column: mmc3.xlsx-RPE_cellular_component-Unnamed_2610
Genes (6): DCTD GBE1 NCBP3 NFS1 SCAI TAPT1

Column: mmc3.xlsx-RPE_cellular_component-Unnamed_2611
Genes (6): ANK2 ERLIN1 FAM169A OGDHL SAR1B SRC

Column: mmc3.xlsx-RPE_cellular_component-Unnamed_2612
Genes (5): DYNLRB1 MARK2 PDCD6IP PEF1 PRPF4

Column: mmc3.xlsx-RPE_cellular_component-Unnamed_2613
Genes (6): DLG3 MBD3 NUCB1 SFPQ SRSF3 TSN

Column: mmc3.xlsx-RPE_cellular_component-Unnamed_2614
Genes (6): CLIC4 EXOSC8 FKBP7 GFPT1 LTBP1 REEP3

Column: mmc3.xlsx-RPE_cellular_component-Unnamed_2615
Genes (6): ATP13A1 HMGCL MYO7A NDUFA8 PKP4 STXBP2

Column: mmc3.xlsx-RPE_cellular_component-Unnamed_2616
Genes (6): ADO ERGIC3 HNRNPR HNRNPUL1 INPP5K PRPF40A

Column: mmc3.xlsx-RPE_cellular_component-Unnamed_2617
Genes (6): EPHB2 FXR1 RHBDD1 SERPINA1 SMPD4 SRSF4

Column: mmc3.xlsx-RPE_cellular_component-Unnamed_2618
Genes (6): AFDN AP1B1 GOLGA2 RCC1 RING1 SSB

Column: mmc3.xlsx-RPE_cellular_component-Unnamed_2619
Genes (6): EIF2B1 FHL2 HSPG2 RAB14 RAD23B XRCC5

Column: mmc3.xlsx-RPE_cellular_component-Unnamed_2620
Genes (6): GPS1 PHYHIPL RPL31 SLC2A1 TAP2 TMCC2

Column: mmc3.xlsx-RPE_cellular_component-Unnamed_2621
Genes (6): BDH1 CISD1 FDXR NCBP1 RBM4 SYNE2

Column: mmc3.xlsx-RPE_cellular_component-Unnamed_2622
Genes (6): CAMSAP3 DES MRTO4 PCYOX1 RFC4 TES

Column: mmc3.xlsx-RPE_cellular_component-Unnamed_2623
Genes (6): ATP6V1G1 CREB1 DYNLL1 FBP2 TPM1 TRA2B

Column: mmc3.xlsx-RPE_cellular_component-Unnamed_2624
Genes (6): HNRNPA3 NDUFA5 PADI2 ROMO1 TARS1 ZC3HC1

Column: mmc3.xlsx-RPE_cellular_component-Unnamed_2625
Genes (6): HNRNPAB LAMB2 NFS1 PDK1 SDHB VAPB

Column: mmc3.xlsx-RPE_cellular_component-Unnamed_2626
Genes (6): CROCC DBNL OGDHL RBM17 STT3A WTAP

Column: mmc3.xlsx-RPE_cellular_component-Unnamed_2627
Genes (6): ANP32A CLIC1 PRPF4 SERPINA3 SLC25A12 WDR5

Column: mmc3.xlsx-RPE_cellular_component-Unnamed_2628
Genes (6): DDAH2 DLG3 ITPRID2 NME1-NME2 PPP2R5D STIP1

Column: mmc3.xlsx-RPE_cellular_component-Unnamed_2629
Genes (6): CLIC4 COL4A1 ELN PTGFRN RPL37A SCRN1

Column: mmc3.xlsx-RPE_cellular_component-Unnamed_2630
Genes (6): AP1M1 EDC4 HMGCL NRF1 POGLUT2 SRPRB

Column: mmc3.xlsx-RPE_cellular_component-Unnamed_2631
Genes (6): AP2A1 HLA-C HNRNPR IDH1 NSFL1C TSPAN8

Column: mmc3.xlsx-RPE_cellular_component-Unnamed_2632
Genes (6): EPHB2 HNRNPK HNRNPLL NAE1 PARK7 PICALM

Column: mmc3.xlsx-RPE_cellular_component-Unnamed_2633
Genes (5): AASS CLYBL KIRREL1 NDUFA6 RING1

Column: mmc3.xlsx-RPE_cellular_component-Unnamed_2634
Genes (5): HSPG2 LSAMP MYOF PLXNA1 TM9SF2

Column: mmc3.xlsx-RPE_cellular_component-Unnamed_2635
Genes (6): AP1G1 DHX16 GFM1 TAP2 TKT XRCC6

Column: mmc3.xlsx-RPE_cellular_component-Unnamed_2636
Genes (6): ATP2B1 G6PD NCBP1 NUP214 PPP1R10 SUCLG2

Column: mmc3.xlsx-RPE_cellular_component-Unnamed_2637
Genes (6): ATP6V1H EFTUD2 FOLR1 MRTO4 NUDT5 PSAT1

Column: mmc3.xlsx-RPE_cellular_component-Unnamed_2638
Genes (6): ERGIC1 FBP2 GNL1 GTF3C2 POR STRAP

Column: mmc3.xlsx-RPE_cellular_component-Unnamed_2639
Genes (6): ABHD14B ANXA1 MYO1C NDUFS1 PADI2 SLC35B2

Column: mmc3.xlsx-RPE_cellular_component-Unnamed_2640
Genes (6): COXFA4L2 DCAF1 EXOSC10 PTPRF SDHB ZMYND8

Column: mmc3.xlsx-RPE_cellular_component-Unnamed_2641
Genes (6): CASP14 CNP CROCC P2RX4 SRSF10 XRN2

Column: mmc3.xlsx-RPE_cellular_component-Unnamed_2642
Genes (6): AHNAK2 CLIC1 FLNB GDI1 NMNAT1 TAGLN3

Column: mmc3.xlsx-RPE_cellular_component-Unnamed_2643
Genes (6): CLSTN1 DDAH2 JUP PPT1 TFAM TFRC

Column: mmc3.xlsx-RPE_cellular_component-Unnamed_2644
Genes (6): COL4A1 FTL HSD17B4 MAN2B1 MAP4 PC

Column: mmc3.xlsx-RPE_cellular_component-Unnamed_2645
Genes (6): CUX1 NIT2 PDK2 POGLUT2 SF1 SMARCA4

Column: mmc3.xlsx-RPE_cellular_component-Unnamed_2646
Genes (6): ALYREF FHL1 GNL3 HLA-C MSN TCOF1

Column: mmc3.xlsx-RPE_cellular_component-Unnamed_2647
Genes (6): ATP2B2 HNRNPK LRPAP1 RRBP1 SYNPO TSPAN14

Column: mmc3.xlsx-RPE_cellular_component-Unnamed_2648
Genes (6): ACOT7 ACTN1 CLYBL IK RAB5B SORCS2

Column: mmc3.xlsx-RPE_cellular_component-Unnamed_2649
Genes (6): C4A DDX41 EFEMP1 MYLK SLC3A2 TM9SF2

Column: mmc3.xlsx-RPE_cellular_component-Unnamed_2650
Genes (6): DHX16 GATAD2A MTX3 RSU1 TOP2B ZNF207

Column: mmc3.xlsx-RPE_cellular_component-Unnamed_2651
Genes (6): HSPA2 KIAA1217 NFIC NRP2 SRP19 SUGT1

Column: mmc3.xlsx-RPE_cellular_component-Unnamed_2652
Genes (6): AHNAK COG6 MYH10 PALLD PPP1R10 PRKCD

Column: mmc3.xlsx-RPE_cellular_component-Unnamed_2653
Genes (6): ACTL6A CKAP4 COL4A2 CRIP2 PPP3CB PSAT1

Column: mmc3.xlsx-RPE_cellular_component-Unnamed_2654
Genes (6): DPP3 FLRT3 GNL1 POLDIP3 SNX25 TGFB1I1

Column: mmc3.xlsx-RPE_cellular_component-Unnamed_2655
Genes (6): ANXA1 ERBIN EXOSC6 LONP1 MAOB SIN3A

Column: mmc3.xlsx-RPE_cellular_component-Unnamed_2656
Genes (6): ANXA11 BCKDK BSCL2 EXOSC10 GBA2 RAI14

Column: mmc3.xlsx-RPE_cellular_component-Unnamed_2657
Genes (6): ALDOA EIF3B SGCE SPCS3 SRM TPM2

Column: mmc3.xlsx-RPE_cellular_component-Unnamed_2658
Genes (6): APRT HLA-B KTN1 UBE2Z WDR1 XRN2

Column: mmc3.xlsx-RPE_cellular_component-Unnamed_2659
Genes (6): ATP6AP2 CPZ HMGA1 MVP NMNAT1 RPL30

Column: mmc3.xlsx-RPE_cellular_component-Unnamed_2660
Genes (6): ASRGL1 CLSTN1 MATR3 MPP2 NUP160 QPRT

Column: mmc3.xlsx-RPE_cellular_component-Unnamed_2661
Genes (6): CHCHD2 EWSR1 FTL LIG3 TOP1 UBE2V2

Column: mmc3.xlsx-RPE_cellular_component-Unnamed_2662
Genes (6): DGLUCY ERO1A HNRNPF MTOR SF1 UQCRQ

Column: mmc3.xlsx-RPE_cellular_component-Unnamed_2663
Genes (5): CAMK2B MACF1 TCOF1 UBE2L3 UBR5

Column: mmc3.xlsx-RPE_cellular_component-Unnamed_2664
Genes (6): ATAD3A CAST CYRIB MAGT1 NAPRT RRBP1

Column: mmc3.xlsx-RPE_cellular_component-Unnamed_2665
Genes (6): ACOT7 MT-ND1 PCNA PLCD1 RANBP1 YWHAZ

Column: mmc3.xlsx-RPE_cellular_component-Unnamed_2666
Genes (6): ACSF2 ADNP ECHDC3 HDAC2 SLC3A2 SMC3

Column: mmc3.xlsx-RPE_cellular_component-Unnamed_2667
Genes (6): ACOT9 IPO9 LDHB MAVS RSU1 UQCRB

Column: mmc3.xlsx-RPE_cellular_component-Unnamed_2668
Genes (6): AGRN ATOX1 DCTN1 DDX39B HK1 SUGT1

Column: mmc3.xlsx-RPE_cellular_component-Unnamed_2669
Genes (6): ACBD5 ACTA2 AHNAK CALD1 HEPH PRNP

Column: mmc3.xlsx-RPE_cellular_component-Unnamed_2670
Genes (6): API5 ASPH CKAP4 KIF21A MYH11 RPL6

Column: mmc3.xlsx-RPE_cellular_component-Unnamed_2671
Genes (6): AAMDC FLRT3 HLA-A MT-ND4 PAK1IP1 TMED4

Column: mmc3.xlsx-RPE_cellular_component-Unnamed_2672
Genes (6): CAPN1 ILF2 ILF3 IPO7 MAOB RPS8

Column: mmc3.xlsx-RPE_cellular_component-Unnamed_2673
Genes (6): CTR9 DSP GBA2 NDRG1 TAGLN TMEM106B

Column: mmc3.xlsx-RPE_cellular_component-Unnamed_2674
Genes (6): CTNNBL1 HHATL ILK PDHA1 SPTBN2 TPM2

Column: mmc3.xlsx-RPE_cellular_component-Unnamed_2675
Genes (6): APRT CFL1 DDX17 NDUFB6 PPP1R9A SHISA4

Column: mmc3.xlsx-RPE_cellular_component-Unnamed_2676
Genes (6): ATP6AP2 CKAP5 GPI MAB21L1 QKI SMU1

Column: mmc3.xlsx-RPE_cellular_component-Unnamed_2677
Genes (6): CRYAB KRT19 KRT6A NUP160 PAFAH1B1 TBL1XR1

Column: mmc3.xlsx-RPE_cellular_component-Unnamed_2678
Genes (6): DHX30 EIF4G2 LIG3 MPST NOS1AP RHOBTB3

Column: mmc3.xlsx-RPE_cellular_component-Unnamed_2679
Genes (6): AGAP3 CD47 MTAP RNH1 TMED7 UQCRQ

Column: mmc3.xlsx-RPE_cellular_component-Unnamed_2680
Genes (5): DEK EPN1 GDI2 SLC26A11 TPD52L1

Column: mmc3.xlsx-RPE_cellular_component-Unnamed_2681
Genes (6): ADSS2 ATAD3A ERMN FASTKD5 GPX1 SERPINH1

Column: mmc3.xlsx-RPE_cellular_component-Unnamed_2682
Genes (6): EMILIN1 NTPCR PAFAH1B2 PCNA PLAA PNPLA6

Column: mmc3.xlsx-RPE_cellular_component-Unnamed_2683
Genes (6): ECHDC3 EPS8L2 GALNT2 HAGH NHERF2 PTPRA

Column: mmc3.xlsx-RPE_cellular_component-Unnamed_2684
Genes (6): ACOT9 AKAP8L CELF1 GUK1 MOSPD2 WDR26

Column: mmc3.xlsx-RPE_cellular_component-Unnamed_2685
Genes (6): ECHDC1 NAP1L4 PARP1 PTK2B RFC5 SLC23A2

Column: mmc3.xlsx-RPE_cellular_component-Unnamed_2686
Genes (6): AGRN BNC2 DCTN2 IARS2 NFIX NXF1

Column: mmc3.xlsx-RPE_cellular_component-Unnamed_2687
Genes (6): ENO2 LSS MAP2K4 PRNP SERPINB9 TGFB2

Column: mmc3.xlsx-RPE_cellular_component-Unnamed_2688
Genes (6): ASPH MBP MDH1 NENF PSIP1 STMN1

Column: mmc3.xlsx-RPE_cellular_component-Unnamed_2689
Genes (6): ERLIN1 PAK1IP1 PGAM5 RNASE1 SBF1 SLC30A1

Column: mmc3.xlsx-RPE_cellular_component-Unnamed_2690
Genes (6): ACAT2 CDK5RAP3 IDH3B IPO7 PDCD6IP TM9SF4

Column: mmc3.xlsx-RPE_cellular_component-Unnamed_2691
Genes (6): DSP DUT FKBP9 MBD3 NUCKS1 TMEM123

Column: mmc3.xlsx-RPE_cellular_component-Unnamed_2692
Genes (6): CHERP CYB5R1 FKBP7 KHSRP PDHA1 PFKP

Column: mmc3.xlsx-RPE_cellular_component-Unnamed_2693
Genes (6): DDT LMOD1 ME3 NDUFB6 PTPRD STXBP2

Column: mmc3.xlsx-RPE_cellular_component-Unnamed_2694
Genes (6): CAMK2A CSRP1 GLDC MAB21L1 RCOR3 ZNF185

Column: mmc3.xlsx-RPE_cellular_component-Unnamed_2695
Genes (6): CST3 IL33 INPP5K KRT6A PCDH7 PCMT1
